Gene lists read by software from the paper's tables and supplementary files (Rummagene). Names were converted to human gene symbols, whatever the organism studied; row order is not kept.

Genes (308): ABCB10, ACCS, ACIN1, ACSM1, ADAMTS13, ADAMTS15, ADAMTS18, AFF2, AGAP4, AGRN, AKAP12, AMIGO1, ANKFY1, ANKLE2, ANKRD27, ANKRD35, ANKS3, APMAP, ARHGAP10, ARMCX1, ARMCX3, ASIC1, ASNS, ASS1, ATP12A, ATP1B1, ATP6V1C2, AUTS2, AVEN, AZU1, C9orf43, CALR, CAMK2G, CD3D, CDC42BPG, CDH26, CDON, CDR2, CERCAM, CHRM5, CHRNB1, CITED2, CLDN12, CLTCL1, COQ10A, CORO2B, CPA3, CPA6, CSF3R, CTIF, CTSF, CTSW, CUL9, CYP2E1, CYP3A7, CYP4F11, CYTL1, DCLK2, DCLRE1B, DDIT4L, DDOST, DENND10, DHRS7, DIS3L2, DLG5, DLL3, DNAJB11, DNM1, DOC2B, DRC3, DRC4, EEPD1, EFNB3, ELANE, ELL3, EMILIN1, EPHA10, EPHX1, ERLIN1, EXT2, F2, FBLN1, FBN2, FGF13, FGFR1, FGFR3, FNDC3B, FSTL3, GALNT2, GAPDHS, GASK1A, GFI1, GFRA3, GJA3, GLT8D1, GOLGA2, GOLGA3, GPR153, GPT2, GSDMB, GSG1, GSG1L, H2AZ2, HEMK1, HGF, HGSNAT, HIPK1, HRH4, HSDL1, HSFX2, HSP90B1, HSPA4L, HYOU1, IFT122, IFT22, IFT27, IFT52, IGDCC4, IGLON5, IL11RA, IL15RA, INSR, IRX3, ITFG2, ITGB1BP1, ITGB6, KBTBD11, KIF26A, KRT17, L3MBTL1, LAMC3, LGR4, LHFPL6, LIN7A, LMAN2L, LMF1, LOXL4, LPO, LTK, M1AP, MACROH2A1, MAMDC4, MANF, MATCAP2, MAVS, MBTPS1, MEGF6, MICALL2, MISO1, MLEC, MMP2, MPO, MRAS, MRC2, MRGPRF, MS4A3, MSH5, MST1, MTARC2, MUC16, MVB12B, MXRA7, NAALADL1, NANOS1, NBPF3, NCBP3, NDFIP2, NNMT, NOCT, NOD1, NOMO1, NOMO2, NOMO3, NPHP4, NTN5, NTNG2, NUCB2, NUDT10, OBSL1, OGDHL, ORMDL3, OSBPL5, P2RX6, P2RY8, P4HB, PAN2, PCBP3, PCBP4, PDE3B, PDIA3, PDIA4, PDIA5, PDIA6, PHYHD1, PIGO, PILRB, PKP4, PLA2G4A, PLAAT5, PLCH1, POLG2, POLR3E, POMT1, POMT2, POU6F1, PRRT4, PRSS12, PURG, PVRIG, PXK, RAB5B, RABL2A, RBFOX3, RCN1, RETN, RFLNA, RFX8, RGS3, RGS9BP, RILPL1, RNF145, RPGR, RPN2, RPUSD3, RREB1, RTN4R, S100B, SAMD11, SAMD15, SCCPDH, SERPING1, SFSWAP, SGK2, SIX3, SLC13A5, SLC17A7, SLC1A4, SLC22A16, SLC24A3, SLC25A38, SLC26A9, SLC28A3, SLC30A3, SLC35H1, SLC39A11, SLPI, SMG6, SPG7, SPMIP8, SPPL2B, SPRN, SPRY2, SSTR2, ST3GAL4, ST3GAL6, STAB1, STAR, STIM2, STKLD1, STOX2, STXBP1, STYK1, SULT1C2, TAFA5, TAMALIN, TARM1, TASP1, TBC1D2B, TBC1D3, TBX1, TCTN1, TDRD9, TENT5C, TEX101, TGFA, TGIF1, TLE1, TM6SF1, TMEM50B, TMEM87A, TMEM94, TMX4, TNNI3, TOR1A, TRAF3IP2, TRPM6, TSPOAP1, TWIST1, UBE2Q2, UGT3A2, USP20, VAMP1, VCL, VSTM1, WDR6, WT1, WWC2, XKR5, ZBTB7C, ZDHHC23, ZDHHC9, ZNF446, ZNF497, ZNF517, ZNF697, ZNF839, ZSCAN22, ZSCAN25
Column: 12920_2021_888_MOESM2_ESM.docx-1-Unnamed_0
Caption: 5 modules having largest number of genes (Fig. 1 and Additional file 1: Figure **2**)  Additional file 2: The supplementary tables which support the findings of this study

Genes (38): ACCS, AGRN, ASNS, C9orf43, CALR, CDH26, CPA6, CYP2E1, DENND10, DHRS7, DIS3L2, FNDC3B, GOLGA3, IGDCC4, ITGB6, KRT17, MAMDC4, MBTPS1, MICALL2, NTNG2, OSBPL5, PIGO, PILRB, PLA2G4A, POU6F1, RABL2A, RILPL1, RTN4R, S100B, SSTR2, STAR, TBC1D2B, TDRD9, TGIF1, VCL, VSTM1, ZNF446, ZSCAN22
Column: 12920_2021_888_MOESM2_ESM.docx-4-Unnamed_0
Caption: 5 modules having largest number of genes (Fig. 1 and Additional file 1: Figure **2**)  Additional file 2: The supplementary tables which support the findings of this study

Paper: PMC7860023
